Paper: PMC12081745
Gene lists read by software from the paper's tables and supplementary files (Rummagene). Names were converted to human gene symbols, whatever the organism studied; row order is not kept.

Column: 41598_2025_280_MOESM4_ESM.xlsx-Common_DEGs-Ensembl_gene_id
Genes (71): FIGN, TCN2, NMUR1, ZNF718, C1QB, LRP3, ASGR2, KCNMA1, FZD4, ISG15, DTX1, PXYLP1, PCP2, C1QA, CPED1, SPON2, FMNL2, DEFA3, ARVCF, NINL, CARMIL3, KLRD1, PRSS23, LYZ, USP18, EPHB2, OTOF, ZNF697, IFI27L2, DGKK, TXNL4B, IFI44L, PLXNA1, NIBAN2, CRIP2, UACA, AGRN, HERC6, LGALS3BP, RSAD2, LY6E, MX1, ZNF595, EPSTI1, TRIM69, ALOX15B, KLHDC7B, SLC1A3, SIGLEC1, JUP, SERPING1, GSDMA, TRPM4, YPEL1, IFI6, SERPINF1, VSIG4, CMPK2, CD36, IFITM3, HFE, CD163, KIR3DL1, HOPX, IFI44, DHX58, ROGDI, FGFBP2, H2BC4, SPATS2L, TDRD9

Column: 41598_2025_280_MOESM4_ESM.xlsx-Common_DEGs-Gene_symbol
Genes (73): CPED1, IFI44L, SPATS2L, USP18, SIGLEC1, DTX1, NIBAN2, NINL, NMUR1, C1QB, FIGN, IFITM3, MX1, C1QA, TCN2, ASGR2, H2BC4, MT-CO3, TRIM69, KIR3DL1, FMNL2, ALOX15B, KCNMA1, SPON2, ISG15, SERPINF1, LRP3, CD163, SERPING1, ZNF595, TRPM4, FGFBP2, DHX58, LGALS3BP, CD36, TDRD9, PRSS23, SLC1A3, HFE, ZNF697, KLRD1, HOPX, TXNL4B, JUP, GSDMA, ARVCF, IFI27L2, CARMIL3, RSAD2, PXYLP1, CMPK2, PLXNA1, LYZ, IFI44, LY6E, UACA, PCP2, IFI6, VSIG4, KLHDC7B, EPHB2, FZD4, OTOF, ROGDI, DGKK, HERC6, AGRN, DEFA3, EPSTI1, CRIP2, MT-CO1, YPEL1, ZNF718

Column: 41598_2025_280_MOESM5_ESM.xlsx-Pipepline_1-Ensembl_gene_id
Genes (346): RTN4RL1, IFI27, EPSTI1, IFIT3, NECTIN2, FGFBP2, GJB6, TRIM69, ACHE, NINL, TMEM140, PHLDA2, MT2A, SYNPO, GCNA, AVPR1A, APOBEC3A, KIAA1958, SERPINF1, ELFN2, NFIX, SIRAL2, LAMC1, KRT1, LGALS2, IRF7, CRMP1, RUFY4, CCSER1, BTBD8, DCAF12, VAMP5, HLA-DOB, SERPINB2, SRBD1, NIBAN2, SFRP1, CHMP5, CAMSAP2, FFAR2, GYPC, HAGH, ENG, CAMP, DTX1, CARMIL3, HELZ2, HERC6, TSSK4, ROGDI, CCNA1, RASGEF1A, TIMP4, NPW, KIF26B, IL1RN, ASGR2, ADAM28, FBXO39, KCNMA1, SIGLEC11, ZDHHC11B, PAQR9, RRAS, H2BC15, C3AR1, RAB38, MAD2L1BP, HS3ST3B1, EPB41L3, COCH, VWCE, REEP1, MOCOS, LYZ, ADAMTS14, IFITM3, H1-6, NAT8, EPB42, TRMT1L, UNC5B, MECOM, IL11RA, STAC3, WDFY4, NECAB3, OTOF, FMNL2, MAGI3, ZNF697, OAS2, TLR3, MS4A1, IFITM1, FDXR, SMTNL1, JUP, SHISA7, RPL39L, NEFL, KCTD14, SHISA5, H2BC4, DYTN, ARVCF, CTSL, DHX58, POC1B-GALNT4, ABO, IFI35, CAV2, FAM20C, SLC1A3, SEMA7A, GGT5, TRPM4, FKBP5, BPGM, STK32B, PRSS21, IGSF9B, ZNF608, SLC2A11, PXYLP1, IL4I1, LYSMD4, KIRREL3, TRIM6, DNASE2, EIF3L, NCOA4, AKAP3, SOX13, OASL, CCN2, ZCCHC2, PDHX, MBNL3, YPEL1, JAK2, DGKK, FABP2, DDX60, ESRRB, SIGLEC1, ADD2, DISP2, PRDX2, HFE, C19orf33, PTGFR, SAMD9, ZNF718, MMP1, SAMD9L, SCO2, OLR1, NR4A1, PPARGC1A, KIF17, MXI1, GZMA, PLXNA1, TRIP6, IFI16, MINPP1, ADGRG1, DNAI4, RPP25, KLRF1, MORC1, FIGNL2, PLA2G7, ZNF595, RALGPS2, FERMT2, GPR146, TNFRSF25, CPED1, CCL4, SLC6A8, NKAIN2, FAM161A, CD163, FZD4, LGALS3BP, PARP9, ALS2CL, LGALS9, KLHDC7B, RPP25L, PLD4, KIR3DL1, UACA, PRIM2, OAS3, GSDMA, CRYM, IFI44, TNS1, GJD3, PRSS23, INKA1, CCDC183, ST8SIA1, SERPING1, TCN2, MAST1, MTSS1, OVCH1, SEMA5A, DHRS2, CLEC1A, MRC2, GRK7, LY6E, RTP4, PTGDR, RSAD2, CFAP92, OAS1, PLEK2, TXNDC16, SYCE1, BATF2, DEFA3, VSIG4, HERC5, TDRD9, H3C12, FBXO10, NRN1, NSG1, VIPR2, SESN3, H4C9, ZC3H12D, CALHM6, LOC102724023, TOX2, IL1B, PHEX, TXNL4B, MAP1B, FCER2, GSTM4, DEPP1, NEGR1, ISG15, ADAM23, NEBL, GLDN, CIMAP1A, KCNJ2, CD163L1, KIR2DS4, CTSE, MPPED2, C1orf87, GTF2IRD2, TMEM45A, TRAF1, MIMS2, FBN2, STAT1, IFIT5, XAF1, FIGN, PCP2, C2, IFI44L, MICAL2, SH2B2, MX1, TNNT1, ADGRD1, CRIP2, FCER1A, IFIH1, SRGAP3, GPR34, KIFAP3, C1QA, USP18, IFIT2, SLC25A39, PDGFRB, ERICH3, IFI27L2, NMUR1, LRP3, TNFRSF10D, H3C2, AGRN, EIF2AK2, EPHB2, CD36, LAP3, SV2C, NAV3, COL9A3, CCR9, ABI3, SPDYC, IKZF2, LHPP, KLRD1, KCNH2, SLC68A1, IFIT1, HOPX, SPON2, C1QB, UNC45B, PARP12, TMEM39B, H2BC5, CMPK2, TRIM22, AFG2B, CIMAP1B, UBE2L6, H2BC6, ZFP28, PTGES, POC1A, ALOX15B, H3C10, SCD5, DNAJA4, SPATS2L, RHD, PGAP4, IFI6, BCAR3, GADD45G, TYMP, PARP14, ZNHIT2, GNGT2, ADAMTS5, ETV7, DOK6, POMC, H1-0

Column: 41598_2025_280_MOESM5_ESM.xlsx-Pipepline_2-Ensembl_gene_id
Genes (260): EPSTI1, MICAL2, C12orf76, OR2B6, ABO, CLEC6A, AQP10, SERPINB2, CCDC28A, GM2A, PRR29, KLRF1, ZNF718, IFI44, PRSS23, HS3ST3B1, ICAM2, H2BC4, TNFRSF10D, MTMR11, C1QA, INAFM2, GSDMA, CMC2, CCL4, SERAC1, LY6E, LY6G5C, RECQL5, SLC25A39, ENAH, TXNL4B, LRP3, DYTN, H4C9, FGFBP2, ZDHHC2, ISG15, NRG1, PLXNA1, L3HYPDH, BOK, SPON2, KIAA1671, TMEM45A, C3AR1, SNPH, PXYLP1, IRS4, ZC3HAV1L, KLRD1, DCAF12, FIGN, TAFA2, LDLRAP1, ADAMTS1, CMPK2, CAV2, SLC50A1, H3C10, H2BC17, HFE, LGALS3BP, DERA, EDA, EVA1B, CD36, PCP2, CD163, TMEM51, AGRN, NR4A1, NGFR, CARMIL3, PLP2, CHST8, GYPC, FAM110A, EPHB2, DAB2, MBNL3, EFNA5, PTCH1, ROGDI, FCN1, SLC6A9, TSC22D1, FECH, DNAJA4, MX1, MDK, WDFY4, UACA, ADGRG1, TRIM69, UBL4A, IFITM1, RLN3, LRRC32, ACRBP, CYREN, PLA2G7, KLHDC8B, NHERF2, H2AJ, SERPINF1, IFI6, BBC3, H1-2, SLC6A8, EPS8, PLA2G4C, TMEM140, MXI1, TDRD9, CERCAM, KLHDC7B, USP18, H2BC21, KIR3DL1, SPATS2L, IFIT1, CLIC3, PDGFC, C1QB, NEURL2, FZD4, MRC2, H2BC15, TNFRSF4, FCGR3A, KCNH2, HOXB4, SIGLEC1, PBX4, TRPM4, GPR183, DEPP1, NEGR1, H2BC9, MTSS1, H2BC11, SLC1A3, IDNK, ENPP5, SLC7A11, NFIX, EIF3L, TMOD4, PTGDR, PDE2A, TCN2, CGRRF1, PTCRA, AMN1, SPNS3, H2AC8, CRYM, PARP12, TNNT1, GPR146, DEFA3, FKBP5, TNS1, ASGR2, SPNS2, JUP, ODAD1, BPGM, P2RY2, KRT18, H2BC7, ODAD4, MNMIP1, DGKK, TMEM50A, MISP3, ZNF697, CYB5D2, FSD1, SEPTIN4, RAB33A, STRADB, AMPH, IFI27L2, JAKMIP2, TESC, OTOF, NMUR1, HSF4, POMC, DHX58, OASL, ARVCF, PCGF2, LYZ, MIMS2, LXN, SIGLEC11, C5, HERC6, CLDN5, EPHB4, ABI3, HES4, FBN2, NMNAT3, GZMA, LIPC, KRT8, B3GAT1, FMNL2, ABCB1, ASCL2, IFITM3, ZNF595, KIFAP3, ARK2C, ASCC2, NT5C3A, DTX1, INKA1, AKAP7, VSIG4, NINL, H2AC6, SERPING1, GSPT1, CRIP2, H2AC11, ACER2, KCNMA1, H4C15, NIBAN2, NDUFA6, CDR2L, HERC5, DDX60, SORCS2, PRF1, NECAB3, RBX1, KIR2DS4, PDGFB, TXNDC16, FAM110B, SMIM5, RPL39L, RSAD2, RRAS, ALOX15B, LSMEM1, EPDR1, IFI44L, LAMC1, HOPX, PTGIR, CPED1, YPEL1, CCL3

Column: 41598_2025_280_MOESM5_ESM.xlsx-Pipepline_3-Ensembl_gene_id
Genes (182): IFI27, B3GAT1, ALDH7A1, FAM20C, BAIAP3, CDK18, TXNL4B, CEP170B, KCNMA1, SRGAP3, KLHDC7B, GALNT6, SIGLEC1, ZNF595, AGRN, ABHD1, CRIP2, COL9A3, PRSS23, IFI44, PODXL2, C1QC, SLC1A3, ST8SIA1, TNFRSF4, KCNAB1, ROGDI, PCP2, MTLN, USP46, ISG15, ZFP28, CIMAP2, H2BC4, LGALS9, CTSL, TYW1B, EPS8, LRP3, FAM110A, NMUR1, TDRD9, SHROOM1, ANKRD45, YPEL1, TXLNB, ADAMTS17, DHX58, CARMIL3, TPPP, LRRC37A, ARHGAP44, ALOX15B, LHFPL2, ZNF697, EPHB2, PLXNA1, KIF26B, SLC1A7, SERPING1, IFI44L, PTGDS, TYRO3, TCN2, SPATA1, GNLY, FIGN, STAC3, HES4, IFIT3, LOC107983987, ENPP5, C4A, AMPH, SPON2, GOLGA8R, CHST8, C1QA, GOLGA6L9, MX1, TRAPPC5, STK32B, LGALS3BP, SAMD9, SIGLEC6, NUTM2D, H2BC5, PODN, NRP1, RSAD2, CYP27B1, DNASE2, BACE1, SERPINF1, SHISA4, UNC45B, LY6E, C2, PHLDA2, VSIG4, IFI27L2, COCH, NRG1, DEFA3, HOPX, FGFBP2, EPB41L3, SLAMF8, TRIM69, IFI6, ZC3H12D, RAB39B, ZNF718, OTOF, JUP, ASGR2, UPK3A, LOC102724560, EFNA5, KIR3DL1, MARCO, NSG1, UBE2L6, CD163, FCER1A, IFITM3, RASSF6, TRPM4, SCD5, EPSTI1, CLEC4G, MAGI3, IGSF9B, HERC6, UACA, ID2, CMPK2, RUFY4, USP18, FZD4, SPATS2L, OAS3, DTX1, SLC7A8, PXYLP1, NIBAN2, SIRAL2, GNGT2, SLC40A1, SLC29A4, SPNS3, RHD, HFE, KLRD1, KIAA1671, GSDMA, CD36, MT2A, NKX3-1, PRSS21, CPED1, NINL, ERBB2, ZNF625, ARVCF, TMEM51, ZNF738, FMNL2, LRRC37A3, H2BC18, LRTOMT, IFIT5, LYZ, PPP2R3A, H1-2, SCO2, C1QB, BCAT1, DGKK, RGPD2, IFIH1, P2RY11

Column: 41598_2025_280_MOESM5_ESM.xlsx-Pipepline_3-Gene_symbol
Genes (189): TRIM69, LRP3, CTAGE4, TYW1B, IFITM3, UBE2L6, TRAPPC5, YPEL1, CLEC4G, EPB41L3, C2, ID2, MX1, ARVCF, SPON2, STAC3, MT-ND6, SPATS2L, PRSS21, PXYLP1, CHST8, FAM20C, SIGLEC1, IFIH1, LYZ, ZC3H12D, DGKK, ALDH7A1, ZFP28, SPNS3, SHROOM1, CTSL, SIRAL2, CD36, LY6E, LGALS9, KIF26B, OAS3, LRRC37A3, BCAT1, HERC6, COL9A3, FAM110A, FZD4, ADAMTS17, UACA, MT-ND4L, PRSS23, MT-CYB, CIMAP2, ROGDI, RSAD2, TDRD9, USP46, GOLGA6L9, H1-2, CRIP2, LRRC37A, SCO2, MARCO, CD163, C1QB, SERPING1, COCH, EPSTI1, AMPH, SHISA4, ZNF595, EPS8, ZNF697, NKX3-1, NRG1, TNFRSF4, TXNL4B, MAGI3, CPED1, SRGAP3, B3GAT1, AGRN, LHFPL2, DHX58, CMPK2, FMNL2, IFI27L2, IFIT5, JUP, ISG15, NINL, SLC7A8, C4A, SLC1A3, DNASE2, SLC40A1, PHLDA2, PPP2R3A, NUTM2D, TMEM51, UNC45B, RGPD2, TPPP, MTLN, KLRD1, HES4, DTX1, H2BC18, UPK3A, GALNT6, CYP27B1, H2BC4, RHD, RUFY4, NSG1, RASSF6, IFI44, RAB39B, C1QA, FIGN, MT-ND5, P2RY11, ABHD1, DEFA3, KIAA1671, SCD5, IFI6, PLXNA1, BACE1, KLHDC7B, SLC1A7, TYRO3, EPHB2, PODXL2, NIBAN2, EFNA5, ASGR2, H2AC19, C1QC, MT2A, TCN2, STK32B, VSIG4, HFE, NMUR1, ALOX15B, IFIT3, ST8SIA1, SERPINF1, TRPM4, ANKRD45, SLAMF8, MT-CO3, HOPX, MT-ND4, H2BC5, ZNF718, NRP1, GNLY, CDK18, USP18, MT-CO1, GNGT2, PCP2, SPATA1, PODN, GOLGA8R, IFI44L, KCNAB1, SLC29A4, GSDMA, LOC107983987, CEP170B, FCER1A, KCNMA1, CARMIL3, IGSF9B, BAIAP3, ENPP5, ARHGAP44, ZNF625, PTGDS, FGFBP2, SAMD9, OTOF, TXLNB, ZNF738, IFI27, ERBB2, SIGLEC6, LGALS3BP, KIR3DL1
